Gene lists read by software from the paper's tables and supplementary files (Rummagene). Names were converted to human gene symbols, whatever the organism studied; row order is not kept.

Genes (6): XKR6, CCDC81, CAPN14, TSLP, SLC25A24, HSF2BP
Column: nihms607093.nxml--Nearest
Caption: confirmed in the NIH Consortium of Food Allergy Research (CoFAR) cohort (p < 5×10−2; **Table 1**)  Most highly associated EoE risk variantsSLC25A24CAPN14TSLPnear SEMA6aXKR6MIR4675between C11orf30 and LRRC32CCDC81between LOC283710 and KLF13HSF2BP

Paper: PMC4121957
